Paper: PMC11565434
Source: Rummagene, which extracts columns of genes from supplementary tables. Genes are given as human symbols even where the study used another organism, and not in the table's order.

Column: fmed-11-1480947.nxml-Table_11-Gene_symbol; Table_3.DOCX-0-Gene_Symbol
Genes (20): MYH7, TRIM63, ACTN2, CAV3, MYPN, CSRP3, MYLK2, FHOD3, SVIL, FLNC, TCAP, VCL, TNNT2, MYL3, MYL2, NEXN, JPH2, MYBPC3, MYH6, ALPK3
